Paper: PMC6294341
Source: Rummagene, which extracts columns of genes from supplementary tables. Genes are given as human symbols even where the study used another organism, and not in the table's order.

Column: 41467_2018_Article_7659.nxml--BET
Caption: effects on cells and that TCSs robustly characterize such drug-induced gene expression changes (Table **1**)  Top 10 upregulated (top) and top 10 downregulated (bottom) L1000 genes with expression levels from mechanism of action networks in Fig. 4HSPB1HMOX1ECH1TSC22D3NFIL3PIK3R3PPICNNTNFKBIABRP44STX1ADUSP6DUSP4EGR1CCND1SPRED2FOSL1ITGB5MAT2AHMGA2
Genes (20): AKR7A2, ATF1, BNIP3L, CEMIP2, CIRBP, CPNE3, CRYZ, DECR1, ICAM3, IKBKE, LRPAP1, PLOD3, PNKP, PSMB8, PYCR1, SLC25A4, SORBS3, STUB1, STXBP1, TMEM109

Column: 41467_2018_Article_7659.nxml--CDK
Genes (20): BIRC5, CBLB, CDK19, CYCS, FOXO4, GTF2A2, HSD17B11, ICMT, KLHDC2, MAP2K5, MBTPS1, MYBL2, MYCBP, NPDC1, PGAM1, PHGDH, POLD4, POP4, RUVBL1, SNCA

Column: 41467_2018_Article_7659.nxml--HSP90
Genes (20): ADAM10, ADAT1, ATF1, ATMIN, C2CD5, CAMSAP2, CASC3, CDC25B, CLTC, COPB2, GPC1, MAPK9, NFKBIE, PAK1, PCM1, RAB27A, SCAND1, SOCS2, TBXA2R, TCEA2

Column: 41467_2018_Article_7659.nxml--Unnamed_6
Genes (20): ADI1, AKAP8, ANO10, DCTD, FOXO4, IER3, KEAP1, LIPA, MICALL1, MNAT1, NUP85, PFKL, PRCP, PTPN1, PUF60, RRAGA, SSBP2, SUV39H1, TCEA2, TIMELESS

Column: 41467_2018_Article_7659.nxml--Unnamed_8
Genes (20): AMDHD2, ARID4B, ATP2C1, CCDC85B, CETN3, EFCAB14, HSPA8, HSPD1, IER3, NUDT9, NUP88, PAFAH1B3, PRUNE1, PXMP2, SLC37A4, SMNDC1, SNX6, SPAG7, TIPARP, TSEN2

Column: 41467_2018_Article_7659.nxml--Unnamed_10
Genes (20): CCND1, DUSP4, DUSP6, ECH1, EGR1, FOSL1, HMGA2, HMOX1, HSPB1, ITGB5, MAT2A, MPC2, NFIL3, NFKBIA, NNT, PIK3R3, PPIC, SPRED2, STX1A, TSC22D3
